Paper: PMC8159741
Source: Rummagene, which extracts columns of genes from supplementary tables. Genes are given as human symbols even where the study used another organism, and not in the table's order.

Column: 41366_2021_801_MOESM1_ESM.docx-0-Genes
Caption: using CFX384 Touch RT-PCR Detection System (Bio-Rad Hercules, California, USA) with specific primers (Table **S1**)  Supplemental file
Genes (17): ACTB, ADIPOQ, APOC1, APOE, ARG1, ARG2, CCL2, CD163, CD68, CEBPA, FABP4, FASN, LEP, MMP9, MRC1, MS4A6E, PPARG
